Paper: PMC11529987
Gene lists read by software from the paper's tables and supplementary files (Rummagene). Names were converted to human gene symbols, whatever the organism studied; row order is not kept.

Column: jci-134-175790-s009.pdf-125-Unnamed_0
Genes (7): IFNG, IL6, IL10, IL4, TNF, IL17A, IL2

Column: jci-134-175790-s011.xlsx-Supplemental_File_3-Unnamed_2
Genes (137): ZFYVE28, MCM3AP, DDX31, RNF6, RSBN1, NF1, COIL, PANK1, FLNC, SPDEF, GGN, KDM5B, ABCC5, ANKRD50, GTF2I, MN1, CIMAP2, ESR1, LMTK2, ENAH, CBL, PLIN4, MTCL2, MUC19, RP9, TRIT1, PARD3B, DNAH9, PZP, AMZ2, BTAF1, EYA2, BCAN, CENPT, ABCB6, EPG5, RASGRP4, TIE1, IDH3A, CD8A, IGFN1, BCAR1, CFTR, RAI1, GRM1, UNC5CL, CBFA2T3, NINL, MAFA, TIMM9, PKD2, KLF12, SCX, GRN, SMC5, POFUT4, ZMYM3, SMG9, OBSL1, MYCN, ZACN, LGALS9, ANO8, KLC3, RAB4B, SPG7, ZNF618, CHADL, PTPRM, TULP4, GP2, ZGRF1, PTPRF, CTBP2, KCNQ2, SLC20A1, TMCC2, LMLN, ACSL3, DKK1, RAB7B, ADPRS, PTPRS, PECR, CELF1, LARP1, TRABD, GGT7, KIFC2, SPECC1, STS, ACADS, TLX2, MUC5B, CDSN, ARRDC1, DECR1, MED26, KANK4, FOXA2, HGD, DMXL1, MYT1, ARL15, TRH, GLRA1, PELO, PJA1, ARLN, PTPRT, SMC2, DMC1, HTR1E, CDR2, BTG4, MYOM3, PHF7, CBR4, RFXAP, ZNF23, FMN1, SFMBT1, BBS12, TACC2, NOC4L, PLAG1, HIC2, ALPK3, CAPN12, RUBCNL, IGF2R, PDE1C, ABCB7, CUBN, PCGF6, HNRNPM, EPDR1

Column: jci-134-175790-s013.xlsx-Figure_3B-Unnamed_0
Genes (23): RAB4B, LGALS9, ACSL3, ABCC5, DECR1, DMC1, MAFA, CFTR, RFXAP, PCGF6, CBL, ZGRF1, SMG9, CELF1, NF1, PLIN4, PECR, HTR1E, TRIT1, PTPRF, RAB7B, CDSN, NINL
